Paper: PMC11294274
Source: Rummagene, which extracts columns of genes from supplementary tables. Genes are given as human symbols even where the study used another organism, and not in the table's order.

Column: 11154_2024_Article_9880.nxml-Table_1-Gene
Genes (6): AGL, G6PC1, GBE1, GYS2, SLC2A2, SLC37A4
